Paper: PMC12824906
Gene lists read by software from the paper's tables and supplementary files (Rummagene). Names were converted to human gene symbols, whatever the organism studied; row order is not kept.

Column: mmc2.xlsx-Sheet1-Table_S1_Differentially_expressed_information_of_FOX_genes_between_breast_tumors_and_normal
Genes (35): FOXN4, FOXS1, FOXA1, FOXO1, FOXO4, FOXP1, FOXI1, FOXN3, FOXI2, FOXM1, FOXQ1, FOXK2, FOXJ1, FOXI3, FOXD4, FOXA3, FOXE3, FOXC2, FOXP2, FOXN2, FOXL2, FOXE1, FOXD4L1, FOXN1, FOXF2, FOXL1, FOXP3, FOXD2, FOXH1, FOXD3, FOXD1, FOXP4, FOXC1, FOXO6, FOXF1

Column: mmc3.xlsx-Sheet1-Unnamed_1
Genes (48): FOXF2, FOXD4, FOXB2, FOXK2, FOXO1, FOXI2, FOXL1, FOXN2, FOXB1, FOXE1, FOXJ1, FOXN4, FOXI1, FOXA3, FOXO4, FOXF1, FOXN3, FOXP1, FOXA2, FOXD3, FOXR2, FOXA1, FOXD2, FOXI3, FOXK1, FOXE3, FOXQ1, FOXS1, FOXD4L3, FOXD4L4, FOXD4L1, FOXP4, FOXC1, FOXC2, FOXP2, FOXO3, FOXJ2, FOXG1, FOXJ3, FOXM1, FOXR1, FOXH1, FOXD4L5, FOXD1, FOXD4L6, FOXN1, FOXP3, FOXL2

Column: mmc4.xlsx-Sheet1-Table_S3_Expression_of_FOX_genes_in_each_cell_of_breast_tumors
Genes (47): FOXI1, FOXD4, FOXD4L6, FOXO3, FOXN3, FOXK2, FOXP3, FOXC1, FOXJ1, FOXA1, FOXD4L4, FOXH1, FOXO6, FOXL2, FOXP4, FOXN2, FOXI3, FOXQ1, FOXO4, FOXO1, FOXN4, FOXA2, FOXD3, FOXP2, FOXJ2, FOXJ3, FOXR1, FOXB1, FOXP1, FOXD2, FOXG1, FOXM1, FOXE3, FOXI2, FOXD1, FOXK1, FOXF1, FOXN1, FOXS1, FOXA3, FOXD4L3, FOXE1, FOXD4L5, FOXF2, FOXD4L1, FOXC2, FOXL1

Column: mmc5.xlsx-Sheet1-Table_S4_Target_genes_of_FOXM1_and_their_expression_across_the_subtype_of_breast_tumors
Genes (811): TMBIM6, HP1BP3, RDX, DCLRE1B, KIF22, MDM2, POMZP3, NXNL2, KRT86, HMGB2, ALG10B, LBR, AFG2A, CKS2, CDC25B, KPNA2, RAD21, GDF15, RGPD1, RPS11, MB, OSER1, CCNB2, BUB1B, HSP90B1, H1-1, SECISBP2, QTMAN, PIH1D1, SCLT1, NCAPD2, MTF2, ESR1, NUDT6, SMARCD2, ZBTB33, SPDL1, ECT2, YIF1A, H3C10, ATAD5, ZBTB5, SLC44A1, PPP4R3B, RUMY3, NUF2, KIF5C, PIM3, CDC20, TK1, COX8A, CKAP2L, ING5, DPAGT1, PMEPA1, LSM5, MDH1, NUDCD2, CEP55, CALM2, TUT1, USHBP1, S100A2, IFT56, TRIM59, CSTF1, ZKSCAN8, C2orf66, NUMA1, MRPL3, TICRR, RPS16, MDFIC, POLI, EZH2, NDC80, GPC6, CCT8, TTI2, ZCCHC4, GPR37L1, MAD2L1, SRRT, BNIP1, PACSIN2, MAD2L1BP, EIF3F, HELQ, PDZD11, CDK19, DDX18, CLIP4, TUBB4B, TBC1D7, TMEM70, H3C8, PPP2R5C, JRK, CEP192, ADGRG1, CPLX3, CCNF, RPS8, MAP3K7CL, DIMT1, H2BC14, NDUFS3, RPL13A, COG4, CELSR2, KLF6, UNK, KIF14, H2BC8, CA9, H2AC17, ESPL1, METTL15, GREB1, ZAP70, TMEM79, YJU2, VANGL1, PDK2, TSG101, SRSF5, ATL2, GTF3C5, KRR1, H2BC11, ATAT1, PRKAG2, HSPA13, EAPP, KCTD9, H2AC13, TPX2, DPY19L4, DLGAP5, MSMB, RMND5B, ELOVL1, RGS3, CCNC, SULF2, MDC1, DCLRE1C, AIRIM, LMAN1L, FREM2, WDR36, SLC27A5, CIPC, ESRP1, LRSAM1, H2AC18, DZIP3, PARPBP, TM4SF1, PLK1, TSHZ1, H3C1, SPAG5, PIMREG, FAM227B, RUMY1, AKAP4, KIFC1, ARF6, AVL9, ATF7IP, SVIL, SUGP1, RUMY2, H2AX, SACK1D, DSTYK, STK3, INO80C, H3C3, KRI1, RFFL, TXNRD1, IL24, SUPT5H, H2AC4, SLC25A40, FKBP2, CENPF, C12orf57, NEIL3, TPD52, NUP37, HNRNPA2B1, LIM2, HMGB1, CCDC85C, BCL3, H2BC6, NUP35, HSPB8, H3C6, NOL11, SPC25, DEPDC1, MAMDC2, QSER1, H2AC15, CUEDC1, CXXC5, SPINK4, RAD51C, RUMY4, STX5, USP32, PSRC1, MRPS23, RPL12, CENPE, KLF7, CKAP5, ANXA3, TEX9, PTPRN2, NBPF4, MRPL51, AKIRIN2, S100A10, DEPDC1B, GLRX5, BATF, PHF19, MRPL57, RCCD1, TLNRD1, REP15, NBPF1, BABAM1, CDK5RAP1, UCHL5, TMEM229B, H4C5, PTGR3, NDRG4, ALDH16A1, TMEM167B, RNF223, LRRC49, ARHGAP11A-SCG5, TLE3, PSMD6, EIF1AD, CATSPERH, MTMR14, KMT5A, ITGB6, UBE2R2, H3C14, PAFAH2, LUC7L2, CDH26, MRPL44, CRLF3, NME1-NME2, LZIC, PRR14, C4orf33, CCNG2, GTF3C3, ING3, DARS2, POLR2J3, FLOT1, MKI67, ZCCHC8, PPIP5K2, H3C4, SRGAP2B, ARRDC5, MIDEAS, AURKB, H2BC4, ASB2, DBF4, BTBD10, GTSF1L, MZT1, LGALS1, RBBP5, SLC25A24, SIRT4, U2SURP, NMNAT1, KIF11, ART1, PDZK1, EREG, CIMIP2A, H2BC15, KIF18A, TAGLN2, CCNT1, SEMA4B, H4C9, CHCHD5, IGFBP4, SF3A3, NCAPH, CST6, TMPO, NDUFA2, APOLD1, NCAPG, H2BC17, HMGB3, ELP4, GNAL, SYTL2, UAP1L1, UBE2T, H4C4, USPL1, NEK10, SEPSECS, KIF2C, ADAT2, BANF1, CFAP144, SDF2L1, HNRNPUL2, BUB1, ZNF165, UBE2H, AIPL1, RNFT2, SUN2, ART4, SLC26A8, HYLS1, MED1, SLU7, MRPS18C, IFITM3, EPS15L1, ENPP3, CDH18, SGK3, RTEL1, TMEM209, FZR1, CSRP1, PPM1B, TGIF1, LOC112694756, GRK6, ZBTB38, KBTBD4, CDKN2C, PAXBP1, ERI2, FAM53C, PSMD9, PSCA, H2BC7, TBL1X, SLC22A5, CDKN3, KIF23, MSH3, HMBS, H2AC14, COPS4, CCNB1, CDCA4, USP19, PRELID1, SKA3, PKP1, SCNM1, BAHCC1, IPO11, PLEC, CEP63, ZBED11, TXNIP, HMMR, CCNA2, RACGAP1, NCOA3, CDH1, RMDN2, ZNF785, RNF213, APP, BIRC5, VIRMA, CLPB, LURAP1L, RAD9B, TRIP6, TTC9C, SEPHS1, BANP, KIAA0586, RBM15, BHLHE40, RGPD2, UBC, PGAP2, FOXN2, RARA, GAS2L3, MYEOV, HNRNPH3, GBA1, TAF13, H4C15, EXPH5, GTSE1, STARD10, TUBA1C, H3C2, KMT2D, DENR, CCNB3, H2BC13, COX7A2, SLC33A1, PTMS, NMBR, PEX3, MAZ, FAM110A, H4C8, DYNLL2, OIP5, CCNL1, MTMR6, MIS18BP1, GPR84, DYRK1A, RPEL1, ARL6IP1, INCENP, TIPE2, PTTG1, SNX5, ELOC, CNIH4, MTA2, LEKR1, REXO5, CD36, PIF1, H4C1, PPFIBP2, TMEM242, VEGFB, WDPCP, H4C2, SSBP2, H1-2, ADORA3, CENPC, RRM2, RAB24, SASH1, LOC114841035, RBSN, SSMEM1, CDK12, H3C12, LIPT2, TEX14, INO80B, CDCA8, ID1, RAB3D, EPHB3, MLPH, SRGAP2, INTS5, INTS12, USP54, ATR, MXD3, ZNF24, SKA2, ARHGAP11A, BRD8, ZNF19, BORA, CKAP2, WARS2, DHX8, MARCHF10, SF3B6, ERCC6L2, CACNG1, TPD52L1, H1-6, GANAB, VTA1, MARF1, ZNRF3, KANSL3, HDGFL3, SGO1, MEIG1, H3-3B, C21orf58, TRIP4, CCDC146, TMEM151A, ZC3HC1, MAFB, DRAP1, MGME1, TMEM205, CDKN1B, THAP10, PRRT2, ZHX2, TM9SF1, GTPBP2, NEURL1B, CTSD, PRR11, H2BC12, WDR74, MAP3K9, GSTCD, PCLAF, H4C11, STIL, STARD13, ZMYND8, MITD1, RPL10A, SMC4, LMNB2, GPSM2, DIAPH3, LMNB1, TBC1D7-LOC100130357, FBRS, NAV2, DUX4, H2AC12, ADNP, ZBTB20, TIMM9, EIF2D, SFPQ, ZBTB45, LIMS1, PBLD, PRC1, PCNT, SFXN2, ARHGEF39, H2AC19, CAP2, ALG10, PLEKHM3, CD55, GPRC5A, ATXN1, H4C3, WBP1, RANGAP1, MYOG, DKC1, AP4B1, RPS7, OPA1, H2AZ2, IPO4, HJURP, LPCAT1, DNALI1, PUM3, DOHH, PARP16, APOBEC3B, PHRF1, UBALD2, AMD1, LYSMD1, WNK1, CBX3, RHEBL1, CHEK2, FBXO5, SNIP1, TBC1D19, WDR11, BCAS3, HASPIN, AP5S1, KBTBD2, IK, DHFR, PPP6R1, ANAPC5, ITPRIPL1, UHRF1, CENPA, NDE1, STX16, GARS1, C6orf89, CDK1, PPP1R14B, JPT1, TTF2, LRTOMT, CENPO, TIPE1, CDC25C, CENPL, TOR1AIP1, GRAMD1A, CALML5, TMCO6, STMN3, TPCN1, SRGAP2C, OSGIN1, CNTRL, C1QTNF6, MRPS35, ELF3, CLTC, RWDD1, H2AC8, ANAPC13, IFNAR1, LSG1, CIT, TMIGD3, KIF20A, SAPCD2, CIP2A, RAB8A, FER1L5, PAK4, RIPOR3, UBALD1, SGO2, METTL4, PARP15, RFC3, KRT18, TFF1, TOP2A, C2orf69, PTRHD1, PCBD2, TOR1AIP2, TAF5, CYP27C1, CCDC107, H4C12, CEP70, SF3B3, ASXL1, STN1, TUFT1, NUSAP1, EMILIN2, STPG3, H2AC6, AMOTL2, SMG5, VPS29, MAU2, H2BC10, COL23A1, PSMD5, CCDC159, FRA10AC1, NBPF6, ATAD2, BRIP1, UBXN11, KIF18B, MRPS18B, NFE2L2, TUBB, NUCKS1, FAM180B, PIM1, RPL37, NEDD9, RFX7, TRIB1, HPD, C1QTNF5, GSN, POLG, IFT80, ANP32E, KRT19, CARD6, SLC25A36, MOGS, RNF26, LAG3, RXRA, TAF12, MTFR2, REEP4, FAF1, NIBAN2, GRHL2, HEXB, NEK2, KIF15, RAB41, SALL4, H2AC11, ATP8B1, DCP1A, NT5C2, H1-10, ARL3, KRT8, TACO1, GMEB2, HDGF, SPRING1, GIN1, PTPN6, COX16, PPP1R12B, BCAS1, CDKN2D, KMT2A, MGRN1, PFDN4, VPS36, AURKA, FAM228B, STK17B, DYNLL1, KIF4A, WEE1, SEPTIN9, BMP7, AGFG1, IMMP1L, PRLH, FOS, DTWD1, MRPS10, CFAP54, ITGB2, TP53I3, MAPK14, HHIPL1, RFWD3, PNPO, BCAS4, UBE2C, RO60, CENPB, NME1, H2AC7, SLC34A3, CDCA2, HSCB, TMOD4, MESP2, RPS15A, TROAP, NDUFS7, C11orf68, DOT1L, SMG8, KIAA1143, ZNF850, MED23, TTK, UBE2S, TMEM107, HBP1, GORASP2, ZDHHC20, H3C15, CCDC200, SSBP1, TSKU, IER3, ASPM, STAT1, AP3S2, KNSTRN, PBK, SMAD3, MARCHF7, SS18, COMMD2, TSFM, H4C14, G3BP1, POLDIP3, PARD6B, TRIM37, TBC1D15, BCOR

Column: mmc5.xlsx-Sheet1-Unnamed_3
Genes (431): MRPS18B, ALDH16A1, BNIP1, C4orf33, AVL9, TTK, CCNF, DCP1A, CCNA2, KBTBD2, DLGAP5, TMPO, UBE2T, KNSTRN, ASPM, DEPDC1, UCHL5, TP53I3, CEP63, SGK3, ASXL1, CSRP1, U2SURP, TMEM167B, KIF14, CLPB, SRGAP2B, RNF213, DHFR, DYNLL2, MXD3, ARL6IP1, RDX, PPP4R3B, NCOA3, BTBD10, BCL3, HMBS, TIMM9, WNK1, HMGB1, MRPS10, NDE1, FOS, KLF6, PCNT, CCT8, KPNA2, SLC25A40, TXNIP, SPDL1, PNPO, AKIRIN2, NUF2, RAB24, TMEM242, LMNB2, SCNM1, NFE2L2, KIF22, MAPK14, NDUFS7, ZBTB38, OIP5, UBALD2, COX7A2, GPR84, ANP32E, RANGAP1, ATF7IP, PRR11, HP1BP3, PHF19, CDK19, RPL13A, MRPS35, UBALD1, PGAP2, PLK1, SMARCD2, DHX8, PRELID1, MED1, REEP4, CENPC, HEXB, SRRT, ZDHHC20, BANF1, TTF2, CENPB, PARPBP, EIF1AD, GPSM2, IGFBP4, EZH2, NCAPH, SSBP1, TPCN1, LSG1, CCNC, ADNP, KIF20A, CEP192, MSH3, DENR, IFNAR1, TSG101, COX16, DKC1, LMNB1, MTMR14, WBP1, CENPA, RPS11, S100A10, HJURP, PACSIN2, DPAGT1, KIF15, CDK5RAP1, ITGB2, CDKN3, NDC80, TIPE2, RFWD3, VTA1, UBE2C, DCLRE1B, RCCD1, TACO1, GLRX5, SS18, KIF11, STX5, RAD21, CCNL1, GBA1, ZCCHC8, KIF2C, SUN2, WDR74, CCNB1, CHEK2, CKAP2, CDCA4, KIFC1, RXRA, OPA1, TMIGD3, ATAD2, SF3A3, PIM1, POLG, BANP, BRD8, SF3B6, PDZD11, MTFR2, NME1, SDF2L1, METTL15, PTPN6, EIF3F, CENPL, CDCA8, NEK2, CD55, KMT2A, PIM3, MITD1, ZBED11, SPAG5, FBRS, EMILIN2, PRC1, ANAPC5, DYNLL1, DIMT1, TRIB1, INCENP, TSFM, USPL1, BATF, G3BP1, CALM2, PRR14, TRIP6, RMND5B, MGME1, SFPQ, BABAM1, TMEM205, C12orf57, TOR1AIP2, DDX18, DBF4, ELOVL1, CTSD, PSMD6, NUMA1, SUPT5H, EAPP, ZNF24, FAF1, RPS15A, CCNT1, GRAMD1A, MAZ, ING3, TBC1D7, KIF23, MRPL51, TMBIM6, EIF2D, RPS7, MRPS18C, C21orf58, SRSF5, MRPL57, FAM110A, RAB8A, MZT1, CHCHD5, YIF1A, ATXN1, C6orf89, CKAP2L, STAT1, DIAPH3, STK17B, PCBD2, DTWD1, CLTC, APOBEC3B, RAD51C, CNTRL, RPS8, TUBB, CKAP5, MIS18BP1, SLC25A36, COPS4, LSM5, CENPE, HSP90B1, NUDCD2, TK1, DRAP1, MTA2, PRKAG2, MKI67, NT5C2, BIRC5, USP32, TMEM107, SLC25A24, RBSN, MTMR6, CDC25B, SLC44A1, SPC25, DEPDC1B, SASH1, PLEC, RWDD1, TOR1AIP1, COMMD2, PIH1D1, NUP37, CDC20, AURKA, PUM3, NDUFS3, COG4, PSMD9, RBBP5, STX16, SRGAP2C, ARHGAP11A, EREG, LUC7L2, TROAP, LIMS1, MRPL44, GORASP2, RNF26, CKS2, ARHGEF39, UBC, PPIP5K2, BUB1, FAM53C, RACGAP1, LZIC, AGFG1, LPCAT1, CCDC107, RARA, APP, WDR11, C2orf69, SF3B3, KIAA1143, CCNB2, UBE2H, HSCB, NCAPD2, MRPL3, MAD2L1, UBE2S, CDCA2, BHLHE40, CEP55, UBE2R2, QTMAN, CXXC5, ZMYND8, SMC4, NDUFA2, GAS2L3, MRPS23, MGRN1, NUCKS1, CDKN1B, DOT1L, HNRNPH3, SMG5, PTRHD1, RPL10A, TBC1D15, DARS2, CD36, UHRF1, CDK1, DOHH, ECT2, MDH1, VEGFB, ANAPC13, PTMS, AMD1, HNRNPUL2, SECISBP2, IK, SRGAP2, ATAD5, TXNRD1, TAGLN2, HBP1, PTTG1, COX8A, TPD52, TTC9C, FKBP2, RFC3, FBXO5, ADORA3, KRR1, TMEM70, PPP6R1, GSN, CDKN2D, TOP2A, PPM1B, PFDN4, CENPF, GANAB, RPL37, DYRK1A, PPP2R5C, CBX3, PAXBP1, NUSAP1, GRK6, SLU7, KIF4A, POLDIP3, OSER1, POLR2J3, PPP1R14B, FRA10AC1, ARL3, HDGF, TLE3, FOXN2, ARF6, MTF2, TGIF1, PDK2, MDFIC, HNRNPA2B1, TAF12, SKA2, SCLT1, MDM2, NCAPG, SNX5, IER3, GTSE1, FLOT1, MAFB, SKA3, CNIH4, HMGB2, RPL12, INO80C, TUBA1C, KMT5A, RPS16, IFITM3, TUBB4B, VPS36, HMMR, CDK12, CDKN2C, BUB1B, TPX2, LBR, GTF3C5, UBXN11, VPS29, HMGB3, HSPA13, CIT, AURKB, CRLF3, RRM2, LGALS1, QSER1, PHRF1

Column: mmc5.xlsx-Sheet1-Unnamed_9
Genes (250): LMNB1, UBALD2, AVL9, PRELID1, TIPE2, NUP37, KIF11, ARL3, EZH2, HMMR, GANAB, LSG1, CENPL, EIF1AD, SRGAP2, SPC25, GRK6, DOHH, COX7A2, GAS2L3, CDCA8, TGIF1, SPDL1, HSPA13, MDM2, BCL3, IER3, TAGLN2, CCT8, PFDN4, APOBEC3B, CCNB2, BABAM1, SRRT, BUB1, SF3B3, UBE2C, TPX2, CLTC, RAD51C, PPP6R1, TMEM70, MTFR2, LPCAT1, CHCHD5, MTA2, TOR1AIP2, DEPDC1, TUBB, ARL6IP1, GTF3C5, KPNA2, RRM2, DEPDC1B, BANP, ATAD5, RMND5B, SLC25A24, UBE2S, COMMD2, MRPL51, UCHL5, KIF4A, DRAP1, ARF6, WDR74, CTSD, RFC3, TPD52, LMNB2, ITGB2, SDF2L1, TLE3, CIT, QSER1, ANP32E, CDKN2D, CDK12, ATAD2, ZMYND8, BATF, HMGB2, TUBA1C, CCNF, COX8A, RARA, HMBS, COX16, SMC4, LSM5, DPAGT1, DHFR, CEP55, HJURP, CXXC5, YIF1A, PRR14, AURKB, ZDHHC20, RANGAP1, MXD3, CKS2, CKAP2L, SKA2, MED1, KNSTRN, BIRC5, TSFM, VTA1, BUB1B, CENPA, PTMS, SMARCD2, TOP2A, ECT2, DKC1, MRPS10, NEK2, STAT1, CCNB1, PRC1, CENPE, BANF1, PNPO, DBF4, CCNC, KIF14, TXNRD1, MRPL3, DOT1L, TTK, AMD1, KIFC1, RNF213, KIF23, CHEK2, UHRF1, DYNLL1, INCENP, DIAPH3, LBR, GORASP2, PHF19, SCLT1, CDKN3, RBBP5, FBXO5, NCOA3, PLK1, CENPF, CBX3, TROAP, TTF2, GRAMD1A, RACGAP1, NME1, MGME1, CDCA2, KIF15, KIF2C, TTC9C, CDC20, HSP90B1, ARHGAP11A, PDZD11, KIF22, NCAPD2, TK1, NDE1, FKBP2, DARS2, RCCD1, MRPS23, SGK3, GTSE1, TACO1, MRPS35, FBRS, DLGAP5, CDK1, PTTG1, CDK19, CALM2, PTPN6, REEP4, FAF1, SF3B6, NDC80, MTF2, KIF20A, CLPB, PCNT, GPR84, POLR2J3, C21orf58, PARPBP, UBE2T, SSBP1, ASPM, TUBB4B, SPAG5, ADNP, ELOVL1, GBA1, CKAP2, USP32, RFWD3, ARHGEF39, PUM3, GPSM2, TMEM205, DENR, NCAPG, BHLHE40, RAD21, TMPO, MKI67, AURKA, MGRN1, MAZ, IFITM3, SKA3, NCAPH, TBC1D7, CCNA2, NUSAP1, RAB8A, NUF2, CKAP5, SUPT5H, MZT1, HMGB3, TMIGD3, PPP1R14B, NDUFA2, CDC25B, CDCA4, MAD2L1, CNIH4, SF3A3, SMG5, HNRNPA2B1, OIP5, PRR11, HDGF, SLC44A1, DCLRE1B, FAM110A, KMT5A, SCNM1

Column: mmc6.xlsx-Sheet1-Unnamed_10
Genes (1238): PIGC, CHMP4B, COPS5, MYO9A, COA3, LGALS8, ZMYND8, UQCC2, TOR2A, FSAF1, ING2, TMEM177, CRISP3, ATP1B1, NABP2, SRP54, ZNF280D, CMBL, RTN4, LEO1, PGM3, CRBN, OVOL1, CAPN8, TMEM9, TJP1, NPNT, ATP2B4, TMEM258, LAPTM4B, ECI2, STYXL1, ECE1, STXBP2, BROX, LAMC1, RFC4, NEDD4L, TRH, YWHAZ, PTTG1IP, DCUN1D1, NR4A2, PGR, ASPSCR1, MCM4, GMDS, FAM234B, TMBIM4, ARF1, SGK1, ASCC3, RHOD, AIFM1, APH1B, ASB13, CENPM, PAX9, GDF15, HOXB7, NDUFA6, SNX27, WEE1, BSG, OCLN, JUNB, SNRPE, EIF2AK2, HSBP1, STXBP4, TUBA4A, AZGP1, FAAH2, STK3, PFKP, C9orf152, CGN, MAL2, CAMLG, CALM2, WWP1, TMEM63B, TFB2M, ADAM15, KANK1, KLHL12, TMEM97, MBOAT2, PTMS, NBR1, ZNHIT3, FTO, ERGIC1, TAGLN2, HSPE1, BAIAP2, LSM1, ABHD3, SMIM14, CD46, CHCHD5, LYPD6B, SDCBP2, GLUL, EGR2, CDC42SE1, ZNF217, CAB39L, ADNP, MRPL41, PTP4A3, HSP90AA1, SH3BP5, BIK, PPM1J, SAYSD1, EFEMP1, TBC1D7, IGF1R, DKC1, PPME1, EXOC6, TNIP1, ACAT2, PKIB, SCUBE2, PARD6B, DAD1, ARL3, CSPP1, ADIPOR1, SLC9D1, SPDEF, ATP6V0B, CISH, GJA1, TMEM45B, DNAJC5, COMMD3, PNKD, TBCB, TOB1, NBN, NFKBIZ, GTF3C1, ARID5A, BAZ2B, PSMA4, TSKU, RNF114, IRF1, PSMB2, KIAA0319L, BLVRB, CLDN4, TMEM106C, NOP10, MED25, LGALS3, SNRPN, CRIP1, AP4M1, CFL2, MGAT4A, TFF1, CEP15, BPNT1, RBX1, PGRMC2, MICALL2, TRIB3, CSRNP1, PABIR2, KRTCAP2, SLC50A1, TOM1L1, SLC4A7, BMPR1B, KRT18, WWC3, RAB22A, NOL4L, SLC44A4, RNF139, NRSN2, ABHD12, CX3CL1, TTC6, MSMO1, NQO1, DIO1, MUC5B, TCF3, LIPH, UGCG, CADPS2, ILK, C20orf96, PREX1, TMC4, GGCT, SCNN1A, BOK, RNPS1, DNPEP, NHERF1, ST6GAL1, DST, SLC35F5, TSC22D3, HPN, NR3C1, ARHGAP32, SLC7A8, RBL2, SLC4A8, BHLHE41, SLC35A3, PLPP2, CCNG1, GBP3, BDH2, MZT2A, SIDT1, MAP7, SERPINB6, TSPAN1, LRRC59, PDIA3, HACD4, LSM4, AKR1C1, SGSM3, MKNK2, UAP1, RNF149, NAA20, PHLDA3, OSBPL2, ARHGEF26, EFR3A, IDH2, E4F1, C17orf58, HBP1, TBL1XR1, TMEM45A, PFDN6, RDH11, FADD, MAP3K13, TMEM223, FKBP5, ECI1, HID1, VAMP5, PRLR, GADD45G, EGLN3, RHOC, DESI2, ENTPD2, HNMT, DHRSX, NT5C3A, SMARCA2, BCAS4, SCD, TMEM125, FAM3B, ATAD2, CD2AP, CRIM1, CCDC47, STOM, GNAS, CHURC1, BATF, PTGR1, NET1, HSPA4, SLC16A3, UBE2B, FAH, BCAT2, HES6, TPD52, UBL3, VPS72, RPAP3, SYTL2, MSI2, DAP3, VPS36, STARD10, SERINC3, SRPK2, TNFSF10, PLPP5, REPIN1, ENAH, CAPN13, GNAQ, SYT1, HGS, RERE, ANP32E, THOC3, IARS2, FBXL5, SLC35H1, RIGI, DHCR24, GALNT3, PERP, RAB30, DNAJC12, FOXA1, TSEN34, KPNA2, CCDC6, DHX40, ACTL6A, RALGAPA1, GRB7, LRBA, DUSP1, ERH, TRPS1, BDP1, ARRDC3, NAPB, AGPAT2, MEST, GTF3C6, SH2D4A, CISD2, PRR15L, TARBP1, TSFM, TLE3, SLC35D4, PHGR1, SLC61A1, FOXP1, AUH, SPATA2, PJA2, NDUFB11, ST3GAL4, FAM162A, CHD7, FN3K, TFF3, AMZ2, MTA3, FOS, GSPT1, TIMM13, PCGF2, MAGOHB, SPAG1, PAM16, ZG16B, SLC39A6, PRRG4, CRNKL1, STMND1, SPINT1, TRAF5, RERG, SLC22A5, LYZ, PCBD1, BMI1, DBF4, MIF4GD, VPS37C, TTC36, TRIQK, SURF4, PFKL, PTK2, SERPINA1, DDX27, CTTN, RAD51C, SLC38A1, POLR2K, CBR3, TEX30, MSMB, C6orf132, RANGAP1, TP53INP2, NECAB3, ABCC5, SIAH2, LLGL2, FAM174B, FAM177A1, TPM3, RNF213, SMYD3, ARMC7, TXNRD1, MRPS35, GANAB, SRD5A3, SPTBN1, VBP1, SLC2A1, ASPH, HSF1, TFAP2A, ENO1, ARFGEF3, TMEM205, COMT, NUDT8, GNG5, PROSER1, CCDC117, PLK3, PLA2G10, TELO2, RPS27L, CYP4Z1, AKT1S1, S100A16, COBLL1, RGS2, MIA3, NDUFAF6, MIX23, ZBTB7C, G3BP2, EPS8, KRT8, ABCG1, ASRGL1, ETS2, FYRD1, HMGCR, FBP1, CORO2A, SRSF9, LONP2, MPC2, CLSTN2, DDAH1, EID1, SRP9, SLBP, CDH1, SYT7, PRSS23, HEXIM1, FBXL3, GNB5, S100A11, ISOC1, FNDC3A, GLO1, MYO1B, KRT7, C19orf12, REEP5, BLNK, RAN, RALGPS2, GEM, TIPARP, INTS8, CITED2, COX5A, GREB1, SH3BGRL, ZDHHC16, OSTC, HDAC7, MED1, HIPK2, FERMT2, BLVRA, DEGS1, RHOB, SORBS3, MYB, SLC35F6, RHOT2, NDUFB4, DBI, SKA2, MVK, MTDH, PTBP1, TMEM141, KLF4, GFER, ANXA1, CEACAM6, ITGB5, PTS, NAV2, PPP1R11, PAK4, MGP, SPTLC2, PES1, ZNF706, DDIT4, DIXDC1, ISL2, CES2, RRAS, TBX3, GPR107, TRAF4, SHTN1, CTSF, HOOK2, MYOF, EEF2K, LEPROT, CCDC112, TP53INP1, CAND1, PIK3R1, SULT2B1, THUMPD3, MINPP1, USP14, FAF2, BNIP3L, ERBB3, NAPA, EZR, CREBL2, CHMP4C, TC2N, C1orf159, ARID4A, TXNDC11, RND1, RPN2, IER3, PFDN4, S100P, CCDC160, MX1, UEVLD, TMEM123, PISD, SBDS, YTHDF1, PNMT, GFRA1, TMEM62, LSG1, MTMR4, CNOT11, ANO6, BAMBI, KCNS3, RNF43, ALDH3B2, MIPOL1, SERTAD4, MPHOSPH10, RAB11FIP1, C19orf33, STK32C, CIB1, HSPD1, PSMD7, PLPP3, ELOVL5, MREG, SEMA3C, STEAP1, BAG4, SANBR, HSP90AB1, TOMM34, CRAT, G6PC3, DDR1, TSPAN4, NPRL2, TMEM51, RCC2, ADD3, SPATA20, CDC34, TOP6BL, SLIRP, GALK1, KRT19, CACFD1, TM7SF2, ENSA, SNX10, RUNDC1, ERBB2, BCAS1, RCC1, AIG1, ZNF652, GPRC5A, HM13, C19orf53, FAM111A, ZNHIT2, EPAS1, ERO1A, DTX2, PAK1, TTC14, RAB3IP, HERC1, KIAA0232, YWHAQ, LARP4, KLF6, GNA13, SF3B4, CCDC74A, TXNIP, PURA, LACTB2, TOP1, PRRC2C, ZFYVE21, PDIA6, LSM3, DNAJC1, CTBP2, TMEM192, ZNF385A, TUBA1B, KDM5B, ELOVL2, ST3GAL1, CST9, DCAF13, ATP8B1, DUSP5, GATA3, SAE1, SUMO2, DPYSL2, GLYR1, DYNLRB1, TPBG, PSMG3, ME1, SH3RF1, PPP6R3, SLC2A10, IGSF3, SMIM15, PSMD14, RABL6, TLCD1, RHOBTB3, THEM6, ZMPSTE24, ARFIP2, TJP3, RAB13, PMAIP1, MBNL2, QRSL1, EMP1, MS4A7, CYB561, ID1, JUP, DUSP4, PSMD5, SH3BP4, STK39, SPRED2, FASN, TAOK1, DCAF4, FAM110A, IGFBP4, SLC35B1, KMT5C, SUCLG2, LYPLA2, SYNGR2, ABAT, FKBP2, RAB3D, AFTPH, NDUFS2, RBM47, LYPD3, SIVA1, GRHL2, TMEM14A, RNF181, ACP1, PPIH, AGTR1, DAPK3, CYCS, HMGB2, EIF2S2, FSIP1, AGTRAP, EFTUD2, MSL1, AKT1, MATN3, ZNG1E, BLTP1, NEK7, HINT1, NMI, RSPRY1, EPHX1, CUEDC1, RASEF, SUCO, SLC3A2, PDIA5, CHLSN, CLCA2, CTNND2, RNPC3, FKBP4, HEXIM2, AAGAB, SCCPDH, MLPH, MRPL14, MYO6, NAT1, PMP22, NHSL3, NDFIP1, TUFT1, SDR16C5, TMEM25, SLC39A9, LY6E, BHLHE40, CLIC1, KYNU, RNF141, DENR, CXXC5, ZNF587, PLEKHF2, POLR2H, KLHL35, PAQR4, SERP1, ZC3H6, FAM91A1, PDCD6, B4GALT1, GRAMD1A, DOCK1, TXNDC16, PPP1CA, FLNB, SC5D, EFHD1, ERP29, RRBP1, ZBTB7B, GSN, SLC5A6, ANXA9, MTURN, CDR2, GALNT10, HSH2D, DNALI1, PIP5K1A, CBX4, PRKAA2, GOLM1, RAB31, SKIL, SNRPB, TRAFD1, TMSB10, TMEM150C, ACP2, TANC2, FABP7, HDAC1, TBL2, CELSR1, RAB27B, SETD7, TYW2, PSMB7, P4HA1, TM2D2, CCDC50, SEC11C, LRP11, MAZ, AKR7A3, LIMA1, DSP, SLC7A5, MAPT, KIF16B, TRPT1, NADSYN1, NTHL1, UBE2N, ZNF703, PPIF, KRAS, ACOT13, ADAM9, UQCC4, PIK3R3, JARID2, PSMD3, COL2A1, EEF2KMT, BIN1, ADCK2, RABEP2, TMPRSS13, SYCP2, VAMP2, CASZ1, PLEKHA6, KISS1R, PCYOX1, TNFRSF12A, KRT15, RNF34, HSP90B1, HGD, MRPS21, UTRN, SYT12, SGK3, NXPH4, GOLPH3L, PRRC1, RTN4IP1, SOX12, PTK6, MACC1, CCDC125, C1orf56, CHCHD1, YAP1, DERL1, TTC39A, LDLRAD4, LRP10, NCLN, EVL, GSK3B, ALG1, CSTF1, MAPK6, NDUFS6, GLUD1, NHLRC3, ARHGAP29, FAAH, BACE2, STX3, ARPC5, MRPS7, PYM1, MPV17L2, HSPB1, AHCY, CLGN, CTDSP2, PSMC6, PYGL, MIEN1, ALDH2, RFC2, R3HDM1, TINAGL1, CHD1L, B3GALNT1, AHNAK, STAT6, CA12, CEBPD, CYB5R1, ALDH3A2, GLRX2, ETNK2, PDF, SPATC1L, SCGB1D2, RPS6KB1, SUZ12, SLC39A1, SEPHS2, ATP2B1, NFIA, HDAC11, UNC93B1, ZNF281, RAMP1, QSOX1, SNX24, ACSS1, ZFP36, SSH2, LYRM1, CCNDBP1, CEP68, CLTC, TOR1AIP2, IRS2, HEATR6, ABLIM1, EIF4EBP1, ICA1, COPE, PSMD1, GPRC5C, DHTKD1, PKM, ACP5, SHKBP1, DYNLL1, MGST1, CYB561D2, KLC2, C11orf24, DNASE1, MCCC2, MAPKAPK2, NPEPPS, IL6ST, HPRT1, RCAN1, HPCAL1, RPL22L1, BBIP1, NHERF2, CAPS, PPP1R14B, KLHDC2, TK1, RAD21, LYPLA1, CREB3L1, MYADM, ERP27, NUDT16, SELENBP1, LARP1B, RUVBL1, AKR1C3, CALML5, CNP, ELL2, TRIM14, PSMA6, TFPI, PMEPA1, GATAD2A, PRKCD, TSEN54, ZNF688, NOLC1, SLC35C1, TRPV6, BCAM, ATP1A4, CYB5A, DPH2, SOCS3, COA6, EIF2AK1, BTF3, HOXC10, CAST, ABCD3, EEIG1, RBM12B, SOX4, CTDSP1, AR, G6PD, RHBDD3, HACD3, ARHGDIB, FUNDC1, MBOAT7, BCL2L1, ZFP62, SLC44A1, ATP6V1G1, XPC, TUBA1C, AGR2, MTFR1, NCOA6, ATF3, PBX1, NINJ1, SSH3, CYP4X1, CLDN7, B4GALT4, DHCR7, JTB, ZNF385B, SERF2, RAB1B, TACC1, ANAPC15, CDK2AP1, MRPS26, P2RY2, ZNF552, PTBP3, POLD4, ARSG, ACAA2, POLE3, PTP4A2, NCOA3, GPR160, DNAJB4, GPD2, PDXDC1, KAT6B, MYO10, AARD, PLAA, CBX1, GSKIP, ZNF91, DDX49, PHB1, FAM110B, ENHO, IDI1, SLC7A2, LSM12, CCP110, AIMP2, COPG1, CMC2, SNX1, FEN1, ESRP2, EFNA1, CNPY3, KCTD3, MRPL21, MB, ANXA6, TKFC, BOP1, SAR1B, EPS8L1, PPP1R15A, ITM2B, CASD1, PSD3, SCP2, TMED3, DGKD, HSPA9, POLR3K, TBCD, NAALADL2, SIX1, PNKP, HMGCS1, VOPP1, PPFIBP2, EIF4EBP2, TEAD1, RND3, SNRNP25, MED13L, CERS2, R3HDM4, GAK, ESR1, TALDO1, TEX9, RNF19A, BASP1, MCM7, STEAP4, GTF3C2, RORC, IFT20, CAT, ZFP36L2, XPOT, HNRNPF, NEBL, ACOT7, TRPM4, EXPH5, RRP12, ARID5B, SLC25A13, NUDT22, LMCD1, SYNE2, HEBP1, ST6GALNAC4, HILPDA, SLC25A24, S100A14, CACNG4, INPP4B, STAT1, TMC5, MAP1B, MGRN1, KIF9, ESD, MYO5C, EPS15L1, NUPR1, TGFBR1, SLC39A7, F11R, PNPO, ST6GALNAC2, PEX13, SUDS3, ERBB4, TMEM79, OPN3, IFIT1, PPDPF, WDR26, GART, PAPSS2, HSPA2, MDM2, AGR3, PRPS1, TSPAN3, DPAGT1, CSRP1, CRIP2, EFCAB14, STAU1, ASAH1, ZNF444, NEK6, TBC1D17, C3orf52, HK1, TRIM36, KLF10, SREBF2, TSPAN15, PRSS27, CCDC137, GABARAPL1, UCHL5, PRDX1, ALDH6A1, UCP2, ACOT8, PRAF2, JAK1, NRBP1, CDK12, KMO, CAPG, SLC16A6, SIGMAR1, SHROOM1, MOAP1, WFDC2, LMO7, FXYD3, SMARCE1, MARK2, LYSET, DUSP10, DCAF6, ESRP1, CREB3L4, RPRD1B, PRKCZ, BOLA1, ISG20, CERS4, ABHD2, ABCC11, RARA, RNASET2, VAV3, ARID3A, PRSS8, PDCD4, TRIM37, SMAD5, ALG6, PSME4, COX20, FAM13A, PRKDC, OTUD7B, MXD4, LURAP1L, APTX, ZBTB38, AQP3, SMC2, GPATCH2, PSCA, AP1B1, LSR, IRX5, BZW2, MRPL36, SRPK1, BLCAP, CKB, LIMCH1

Column: mmc7.xlsx-Sheet1-Unnamed_3
Genes (840): DUSP1, SDCCAG8, HSPD1, SETD3, NUDT14, NUPR1, AKAP9, PSIP1, DAP3, ARF1, MYCBP2, KLF3, API5, MRPS11, SOCS2, DGKZ, SRA1, GAS6, CCDC88A, IK, AHCY, RPL35, RARA, SERINC3, BRIX1, TMEM18, SPIN1, SLU7, ANAPC13, HNRNPK, KBTBD2, NECAP2, ZNFX1, SPAG9, SLC44A2, FAM177A1, SRSF5, TNRC6A, SMTN, BST2, ERGIC1, TSPAN13, SGK1, CCM2, PXN, BBIP1, TMED2, RBBP6, ZNF302, ADD1, PRPSAP1, PTK2, ETFB, PNKD, SCARF1, TC2N, CD82, CLIC1, SRD5A3, TXNDC9, SQSTM1, ATG101, TMBIM4, PTBP3, CPNE2, CDC50A, ABCG1, SHOC2, TCF3, PSMG1, BCKDK, OGFR, SSRP1, RBM25, TLK1, UBTF, DLC1, ELK3, UBALD2, RERE, EVL, SH3BGRL3, MAP1LC3B, ELOVL5, TWF2, ASB8, TSG101, ADAMTS4, GLUL, SSU72, BRMS1, GOT2, HMGB1, CUEDC2, VPS37B, SAV1, DYNLT1, CARD19, CORO1C, JAG1, GLT8D1, SMIM14, PFN1, RECK, SH2B3, FKBP1A, TXNL4A, ZNF32, NR4A2, ZC3H14, IGFBP7, NFKBIA, LUC7L, SRPRB, NDUFS2, PIGK, FAF2, MPG, UBE2D2, UBE2Z, SLC50A1, IPO9, LMO2, SNRPD2, PNKP, LRP10, ARL6IP6, TMED10, PRR13, UBE2R2, CEP68, CDK4, GOLIM4, LIMS1, LTC4S, CALM3, JUNB, LAMTOR1, ANP32B, PTP4A1, ZNF22, NDUFA2, CSRNP1, AHNAK, NUTF2, NFATC2, PPM1F, NME3, CYC1, NEMF, CDH5, VGLL4, MFAP1, NDUFV1, AKR1A1, SDE2, PELI1, GPR146, PBRM1, CDC42SE2, RNF187, TRIAP1, KRCC1, KLF2, CRLS1, PARP1, SEC14L1, LYPLA1, FBXL5, PCMT1, LSM10, SVIP, NDUFV3, COXFA4, ARFRP1, CCSER2, JOSD1, GPR108, SMARCC1, BACH1, BHLHE40, RPL41, LAPTM5, VASP, TPD52L2, DBN1, PPIA, SMC3, GNAI2, F2RL3, PACSIN2, TIMM10, GPSM3, ANXA4, RCAN1, SKIL, USP48, TSC22D2, SESN3, PNP, IRF2, POLR2E, TDG, PCBP2, ALDH16A1, SYPL1, SWAP70, SHANK3, WTAP, SLC43A3, CACYBP, DPP8, RPS7, METTL23, SCAMP4, ATP6V0C, IRF2BP2, OAZ1, VEZF1, WASL, UQCC3, SCNM1, NFE2L2, RNF167, KMT2C, MFAP4, IMPDH2, MRPS33, LYST, TLN1, NPDC1, SETD5, ATP6AP1, DST, ST6GALNAC6, MARCKS, TAGLN2, ADI1, ZNF148, PTPN12, ALDH2, SLC25A11, CNPY3, AAK1, COX5A, RALGDS, NOC2L, FAM50A, KLF9, SNRPE, ACAA1, DDX42, SUN2, COPS6, DNAJC7, OSGEP, DHPS, BUD31, DYNC1H1, PAIP1, FIS1, CYP20A1, EEF1D, MDM4, UBE2B, PPP1R16B, UPF3A, KCTD20, RPS16, TUBB4B, TFAM, TACC1, HES4, RPL18, ENOSF1, NSFL1C, CBX5, NDUFS8, GGA1, HELZ, RGS3, USP7, ATP2B4, DIAPH1, YAF2, TPM1, RAB6A, EMC3, CTSL, B4GALT1, PXDC1, MXRA7, RNF115, PPP3CA, ARHGAP29, FAM167B, NNMT, SPCS1, ABI1, RAD23B, GSTO1, YIF1B, RPL36, MLLT6, STARD3, JMJD6, BZW1, GNPTAB, TRIB1, IDS, FTH1, USP12, PLEKHO2, RASAL2, COPS5, CAMK1, EIF3G, NAA20, ROBO3, YWHAG, FLOT2, ABRACL, TUBB, MAP2K3, NBN, CNKSR3, NOP10, ARHGEF12, GADD45B, ARID5A, COPS4, PCM1, CMIP, YPEL3, CD47, ACTN1, ICE2, PLD3, FNTA, PPP1CC, SURF4, RPL7A, PTOV1, ST3GAL1, COX7A2, SOD2, ITSN2, CAPZB, SPSB3, ELF2, VPS37A, SOCS3, NTMT1, SH3BP5, SF3A3, EIF3J, RGS12, GSK3B, BRD9, SCAMP2, CNPPD1, ST6GAL1, MRPL55, TPR, TUBA1B, PRPF40A, USP16, RAB3GAP1, TIMM17A, CTBP2, TRAM1, BFAR, CCT7, SFXN3, PRKD2, PDIA6, RDX, TMX4, KRTCAP2, GPAA1, INSIG1, SLC7A1, KIF1B, SMAD2, DYNLRB1, GABARAPL1, LIMD2, CASP3, AHI1, SARAF, SUCLG2, ELF1, OST4, PPP1R18, STT3B, NDUFB7, NARF, RABEP1, DDIT3, TGFBR2, TSPAN31, ROCK2, UVRAG, UBTD1, UBE2J2, ARL14EP, NT5C, COA6, SLBP, STX7, KRAS, SLC25A37, NCBP3, AKAP13, HPCAL1, MBD4, CTSB, SPG21, HIBCH, TMOD3, RPS6KB2, GNA13, NFE2L1, ZBTB38, CTR9, ATP2B1, RAD50, UBA6, LMNA, WFS1, TCF7L2, ARHGEF1, BCL7C, TAF15, AIDA, USP22, TGFB1, CCDC47, NDUFAF3, SENP6, ODC1, CIAO1, FBXW7, SNX3, UHRF2, RAD23A, CCDC12, RPL26, SUN1, CAPN2, JKAMP, AP1S2, ZNF511, RPRD1A, RRBP1, COPB1, GNG5, RIC8A, RPS2, PDE4D, BANF1, FAM53C, BOD1L1, PPP1CB, PHYKPL, SH3BP2, TIMP2, PSMB7, LGALS1, FOS, NAA38, RPL10A, CDK9, CTSD, KMT2E, RPS29, CNIH1, TNIP1, HNRNPU, TMEM140, NOL7, APEX1, CPSF7, PNN, JUND, CD55, UBE2L3, NDUFC2, PCIF1, FYTTD1, YTHDC1, VAMP2, ACTR6, REEP3, DUSP6, BRD4, TUBG1, INTS10, STX10, HEBP2, RPAIN, IFT25, VPS36, NFKBIZ, FDX1, ANKRD28, DDA1, USP9X, FHL2, COPS7A, LSM4, NAA10, RAN, DHX9, TSPAN14, USP33, MOB1A, GNL3, ERCC1, LY6E, NKIRAS2, RALBP1, HCFC1, IFT57, GMPR2, SERF2, TMEM123, RAB5A, CNOT8, FRA10AC1, JMJD1C, CEBPG, NXT1, CCNK, COBLL1, DNAJC10, TNPO1, TAX1BP1, CAPN1, SSBP3, CNST, OXR1, UBXN6, NUDT3, HECTD1, MYL12B, PSMB1, DKC1, DEK, TNFRSF1A, POLD2, SNAP29, AZIN1, HBP1, APPL1, RPS3A, TUBA1C, CTTN, RBM6, YWHAZ, TMEM88, PIH1D1, XTBD1, UBL7, TRAPPC3, BCR, TMEM205, RBPJ, KPNA3, MYADM, MVB12A, PDE4B, NDUFB8, TLE1, MIDN, DHRS3, TRIM33, DYNLL1, NPEPPS, RNF216, CRELD2, CALR, PKIG, HIP1, CCPG1, UBE2N, CHST12, KEAP1, DNAJB11, ADRM1, STAB1, EZR, SMAP1, GAS2L1, MANSC1, STOM, CFLAR, ARRDC3, EXOSC4, GABPB1, RPS11, PRRC2A, AP2A2, ELK4, HINT2, CDC42SE1, MRPS10, S100A6, TBPL1, YY1, CDKN1A, PRPF38B, CD36, IER2, ARFGEF1, TRIM28, HES1, PPP1CA, PURA, DUSP12, EAPP, SLC3A2, ZNF451, RNF149, TCEA2, ARID5B, RNF19A, CNDP2, PPP1R11, ID1, CENPC, ANAPC11, SKI, HHEX, TMED9, EIF5A, SMARCE1, EFNA1, PDAP1, GDI1, CACUL1, SECISBP2, HID1, UBXN1, SH2D3C, FOSL2, MGAT1, LRRC59, TCIRG1, WDR1, C6orf62, PRELID1, PLP2, PEAK1, EIF4G1, PRKRA, GTF2E2, PJA2, C12orf75, A2M, LSM7, SMIM19, CARHSP1, TRIP11, CREB3, DOCK6, CCND3, CEP170, BNIP3, CEP57, TRMT112, PIGP, SLTM, RPS6, TTC3, TXNDC12, NFU1, DRAP1, POR, SPG7, LAP3, AGTRAP, SOX18, CHIC2, SSBP4, PTGES2, RCN2, PLEC, STAT1, TUFM, APMAP, ARPC5L, IST1, GORASP2, RGS16, LPIN2, MAP7D1, MAF1, PURB, ITGA6, ARL2BP, COX6A1, GTF2A2, AMD1, PFDN5, CKS2, MAP3K8, PRDX5, CANX, GLS, HNRNPA0, RPL36AL, ENG, ISG15, PABPC1, EEIG1, ERICH1, SLCO2B1, HSPE1, PDIA5, DCHS1, LTBP3, ASH1L, TOMM22, SLC25A25, ABCD4, LUZP1, MCM7, DPM3, PTEN, BTF3L4, HMGA1, ADCY4, NIP7, RPL17, KIFC3, CHMP2A, PIK3R1, CHD9, GMFG, PTTG1, G3BP1, AK1, CYB561A3, HIC1, TNFAIP3, TXNIP, LATS2, COPS8, AP2B1, ESYT1, VOPP1, MPC1, MRPS34, DDX46, MYH10, ARHGEF7, TMEM259, PIGX, NUDT1, ADAM17, YLPM1, TPM4, PEPD, JAK1, TRADD, SLC35F6, TMEM141, ABL2, CTSH, NFATC3, DDB1, BAIAP2, PTPRN2, HDLBP, TP53I11, PAM, DCXR, CNOT7, CITED2, SETX, CMTM7, CTDSP1, PHLDA1, ICAM1, DHRS4, SCARB2, CREM, BMP2K, STOML2, UGCG, ISG20, TNFRSF4, MAFF, ILK, GGNBP2, TOX4, TSPAN5, RASSF1, RAB1B, UBQLN1, TNS2, ZNF281, ROCK1, B4GALT7, LMAN2, USP15, ESYT2, VPS4A, NDRG1, R3HDM4, POLE3, RBM17, RAC2, ABHD17A, IL15RA, KLHDC2, RNF126, CHMP4A, CAPNS1, PKM, EIF5B, C12orf57, GSN, TINF2, MYL12A, POLR2C, RILP, RPL10, DEGS1, SDHAF2, SH3GL1, TSEN34, PARL, CXXC5, MRPL34, CDIPT, CD63, MANF, SNRNP70

Column: mmc7.xlsx-Sheet1-Unnamed_9
Genes (198): ARID5A, SHANK3, CMTM7, STX7, SH3BP2, TXNIP, UGCG, HHEX, NFKBIZ, NDRG1, CFLAR, INTS10, RPS3A, RPL26, SOD2, PEAK1, JAK1, PELI1, SKI, S100A6, SARAF, ARRDC3, MAP3K8, ARHGEF7, ROBO3, ELK3, SESN3, CAMK1, SWAP70, ADD1, PFDN5, RPS6, KLHDC2, RCAN1, MAFF, NPDC1, CD36, PJA2, CNKSR3, ERICH1, YWHAG, BOD1L1, SMTN, CITED2, HBP1, ID1, MFAP4, SLC25A25, BHLHE40, SH2D3C, LTBP3, CORO1C, TNFAIP3, CXXC5, TMX4, LMNA, DUSP6, ATP2B4, GADD45B, PTPRN2, DHRS3, GAS6, ITGA6, ATP2B1, TSPAN31, ILK, CDH5, PHYKPL, ADI1, PCM1, CD82, RPS7, FBXL5, WFS1, SCARF1, TNS2, PKIG, BNIP3, AHNAK, SGK1, HIC1, ALDH2, SAV1, JUND, FBXW7, PPP1R16B, ODC1, DOCK6, CDKN1A, ARHGAP29, RDX, NFU1, TSPAN5, MAP7D1, TIMP2, RABEP1, HEBP2, MYADM, SUN2, SLC25A37, NFATC2, ROCK2, IER2, ETFB, ST6GALNAC6, DUSP1, CENPC, CCDC88A, SH3BP5, SOCS3, RGS3, ENG, DLC1, JAG1, CPNE2, SEC14L1, LRP10, ZBTB38, CCPG1, CSRNP1, JMJD1C, SLC43A3, MPC1, CEP68, COBLL1, ELOVL5, PHLDA1, STOM, TACC1, GABARAPL1, RECK, A2M, BBIP1, RILP, DPP8, VPS36, PXN, SMIM14, PXDC1, LATS2, TNIP1, FHL2, JUNB, RPL10A, PPM1F, SOX18, NNMT, DCHS1, AKAP13, IL15RA, SUCLG2, KIFC3, YPEL3, FOS, KLF2, TCF7L2, ARID5B, GSN, UBE2B, ADCY4, TPM1, ESYT1, ABCD4, VAMP2, SERINC3, GPR146, NR4A2, TLE1, PURA, STAB1, CHD9, KIF1B, LYST, MYH10, RERE, ACTN1, MXRA7, TMBIM4, PDE4B, LUZP1, KLF9, TMEM140, PTEN, TMEM88, TLN1, LMO2, TGFBR2, PIK3R1, GMFG, PAM, ZNF22, CTDSP1, DST, LGALS1, MYCBP2, SRSF5, GLUL, SOCS2
